Paper: PMC4526713
Source: Rummagene, which extracts columns of genes from supplementary tables. Genes are given as human symbols even where the study used another organism, and not in the table's order.

Column: mBio.01122-15.nxml--Gene_symbol
Caption: siRNA analysis tool (RSA) was used to minimize the impact of off-target activities (23). **Table 1**  Priority hits of primary and secondary human genome-wide siRNA screensaAmbion_1SAMD9WDR6FTSJ1MAPK14CDC37GNPDA2DPAGT1CRHBPIARSALPK2SORCS3PPP1R11CKAP5CDS1PAQR5PDCLARPC1AUTP11LPPP3CBPDE4BAMACRAURKBPROCA1PTPN11POLD2KLK7MSTNABHD4KIF11
Genes (29): MSTN, CDC37, IARS1, PDCL, PAQR5, CRHBP, PPP3CB, GNPDA2, SORCS3, CDS1, AMACR, KIF11, ARPC1A, PTPN11, PDE4B, PROCA1, UTP11, FTSJ1, ALPK2, WDR6, AURKB, SAMD9, DPAGT1, CKAP5, POLD2, MAPK14, PPP1R11, ABHD4, KLK7
